Source: Rummagene, which extracts columns of genes from supplementary tables. Genes are given as human symbols even where the study used another organism, and not in the table's order.

Genes (9): NRAS RET CCND3 ATM SRC EGFR POLE FGFR2 MAP2K1
Column: mmc1.docx-0-Gene_Detection_Catalog_4

Genes (7): RAD51B CDKN2A MSH6 MYC PALB2 BRCA1 SMAD2
Column: mmc1.docx-0-Gene_Detection_Catalog_8

Paper: PMC13682016
